Paper: PMC9373011 (part 1 of 3)
Source: Rummagene, which extracts columns of genes from supplementary tables. Genes are given as human symbols even where the study used another organism, and not in the table's order.

Column: DataSheet_10.xlsx-c0-gene; DataSheet_10.xlsx-c1-gene; DataSheet_10.xlsx-c2-gene; DataSheet_10.xlsx-c3-gene; DataSheet_10.xlsx-c4-gene; and 1 more
Caption: Click here for additional data file
Genes (737): ABCA6 ABI3 ABRACL ACTB ACTG1 ACTR3 ADA2 ADAM10 ADAM15 ADAM8 ADCY4 ADGRE5 ADH5 ADRB3 AHCY AHNAK AIF1 AIMP1 AK2 AK3 AKIRIN1 ALDOA ALOX5AP ANKRD11 ANKRD12 ANP32B ANTXR2 ANXA1 ANXA2 ANXA3 ANXA5 ANXA6 APRT ARAF ARF3 ARGLU1 ARHGAP18 ARHGDIA ARHGDIB ARID4B ARID5B ARL4A ARL6IP1 ARPC2 ARRB2 ARRDC2 ASIP ASPSCR1 ASRGL1 ASS1 ATF3 ATG3 ATP1A1 ATP1B3 ATP5F1A ATP5IF1 ATP5MC1 ATP5MC3 ATP5ME ATP5MF ATP5MG ATP5MJ ATP5PF ATP6V0D1 ATP6V1E1 ATXN10 B2M BANK1 BASP1 BATF3 BCL2 BCL2A1 BCL2L15 BIN1 BIN2 BLOC1S1 BLVRB BTF3 BTG1 BZW1 C1QA C1QB C1QBP C1QC C2 C3 CALD1 CALM1 CALM2 CALR CAMK2D CAPG CAPN2 CARHSP1 CCDC88A CCDC88C CCL3 CCNG1 CCPG1 CCR1 CCS CCSER1 CCT2 CCT4 CCT5 CD14 CD1B CD1E CD300A CD300H CD300LB CD37 CD44 CD47 CD52 CD53 CD55 CD63 CD68 CD72 CD74 CD79A CD81 CD82 CD83 CDC42EP3 CDC5L CDKN2D CEACAM1 CEBPD CFD CFL1 CHCHD2 CHI3L1 CHMP6 CIRBP CKB CLCN7 CLEC14A CLIC1 CMBL CMTM3 CNBP CNIH1 CNIH4 CNN2 COIL COMMD9 COPG2 CORO1A COTL1 COX4I1 COX5A COX5B COX6A1 COXFA4 CREG1 CRIP1 CSF1R CSF3R CSK CSRP1 CST3 CTNNA1 CTNNAL1 CTSB CTSD CTSH CTSZ CX3CR1 CXCL2 CXCL8 CYB5R3 CYBA CYBB CYFIP2 CYP27A1 CYP51A1 CYSTM1 CYTIP DCTN2 DDIT4 DDX21 DDX46 DDX5 DEDD2 DEFB1 DEFB4A DENND4A DKC1 DNASE2 DNLZ DNPH1 DOCK10 DOK2 DPYSL2 DRG1 DUSP1 DUSP6 DUT DYSF EBI3 ECE1 ECM1 EEF1A1 EEF1B2 EEF1D EEF1G EEF2 EHBP1L1 EHD4 EID1 EIF1 EIF2S3 EIF3A EIF3E EIF3F EIF3G EIF3H EIF3M EIF4A1 EIF4B EIF4G3 EIF4H EIF5A ELN EMC3 ENO1 ENO3 EPHX1 EPS8L2 ERH ERP29 ETHE1 EZR F13A1 F2RL2 FAM107B FAM89B FAU FBL FBP1 FBXO3 FCER1A FCER1G FCER2 FCGR3A FCN1 FGD2 FGD3 FGL2 FGR FHL3 FKBP11 FLNA FTH1 FTL FUCA1 FUS FXYD6 GADD45A GAPDH GAS2L1 GAS7 GATD3 GBP2 GDI2 GGT5 GLIPR2 GLUL GMFG GNB1 GNG11 GNG5 GNG7 GPI GPX1 GPX4 GRK5 GSAP GSN GUCY1B1 H2AZ2 H3-3A H3-3B HCK HES1 HINT1 HK3 HLTF HM13 HMGB1 HMGB2 HMGCS1 HMGN1 HMOX1 HNMT HNRNPA1 HNRNPA2B1 HNRNPD HNRNPDL HNRNPM HOPX HP HPRT1 HSH2D HSP90AA1 HSP90AB1 HSP90B1 HSPA8 HSPB1 ID2 IER5L IFI30 IFI6 IFIH1 IFT27 IKZF1 IL13RA1 IL1B IL1RN IL2RG IMPA1 IQGAP1 IQGAP2 ISG15 ITGA4 ITGAL ITGB1 ITGB2 ITGB7 ITM2C ITPR2 JAK1 JAK3 JAML JDP2 JUN JUND KARS1 KCTD11 KDELR1 KHK KLF6 LAMP1 LAP3 LAPTM5 LAT2 LCP1 LDHA LDHB LFNG LGALS1 LGALS3 LGALS3BP LGALS9 LGMN LIMA1 LIMD2 LIPA LITAF LMNB1 LRPAP1 LRRC1 LRRC25 LRRK2 LSP1 LY75 LY86 LYN LYZ MACROH2A1 MALT1 MAN1A1 MANF MAP2K2 MAP3K8 MAP4K1 MAPK13 MARCKS MATK MCFD2 MDH2 METRNL MFNG MGST1 MIF MPP1 MS4A7 MSRB1 MT-ATP6 MT-CO1 MT-CO3 MT-CYB MT-ND1 MT-ND5 MTCH1 MTHFS MTSS1 MVK MX1 MX2 MYADM MYL12A MYL6 MYLIP MYO1F MYO1G MYO9A MYO9B MYOF NAAA NACA NANS NAP1L1 NAPSA NCALD NCEH1 NCF4 NCLN NCOR2 NDUFA3 NDUFB10 NDUFB5 NDUFS5 NDUFS8 NEDD9 NET1 NFAM1 NFE2 NFE2L3 NFKB1 NFKB2 NFKBIA NFKBIZ NHERF1 NIFK NINJ1 NME2 NONO NOP56 NPAS2 NPC2 NR1H3 NT5C NTNG2 NUB1 NUCLEOLIN NUDC NUDT4 NUPR1 OCIAD1 OLA1 ORAI1 OSBP2 OSBPL8 OTULINL P2RY6 PABPC1 PADI4 PAK1 PARVG PBRM1 PCBP2 PDCD4 PDLIM2 PEA15 PEAK1 PEBP1 PECAM1 PEDS1 PFDN5 PFN1 PGA5 PGAM1 PGD PHF2 PILRA PIM3 PIN1 PKIB PKM PLA2G7 PLAAT3 PLBD1 PLCB2 PLD4 PLEC PLEKHO1 PLIN2 PLP2 PMEPA1 PNISR PNN PNP PPIA PPIB PPIG PPP1R14A PPP1R14B PPP2R5A PPT1 PRDX1 PRDX2 PRDX5 PRELID1 PRKCB PRKCD PRKCE PRPF40A PRR13 PRRC2C PSAP PSIP1 PSMA7 PSMB10 PSMG4 PSTPIP1 PTMS PTP4A2 PTPN6 PTPRC PXDC1 PYCARD PYGL RAB11FIP1 RAB24 RAC1 RAC2 RACK1 RAMP2 RAN RAP1B RAP2B RAPGEF1 RASAL2 RASGRP2 RASSF5 RBM3 RBPJ RBX1 RETN RETREG2 RGS10 RHOG RHOQ RIDA RIN3 RNASE4 RNASE6 RNASEH2A RNASET2 RNF10 RNF181 RNPEPL1 RNPS1 RPA3 RSL1D1 RTRAF RUVBL1 RXRA S100A10 S100A11 S100A12 S100A8 S100A9 SAMHD1 SAMSN1 SAT1 SEC61B SELENOP SELL SELPLG SEPTIN6 SEPTIN7 SERBP1 SERF2 SERINC2 SERPINB1 SF3B2 SGK1 SH2B2 SH2D3C SH3BGRL3 SH3BP1 SHISA5 SIRPA SLAMF6 SLC11A1 SLC12A7 SLC1A4 SLC25A3 SLC25A6 SLC26A6 SLC2A3 SLC2A6 SLC35G1 SLC38A2 SLC43A2 SLC44A2 SLC4A7 SMAGP SMAP2 SMARCA5 SMC6 SMS SND1 SNRPD1 SNRPD2 SNRPG SNX10 SNX18 SOD1 SON SPAG7 SPAG9 SPINT2 SPN SQLE SQSTM1 SRGN SRI SRRM2 SRSF2 SSBP4 SSR2 SSR4 ST3GAL5 ST6GALNAC2 ST6GALNAC4 STAB1 STAT1 STK38 STX11 STX2 SUB1 SUCLG1 SULT1A1 SUMO2 SYNE2 SYNGR2 TAGLN2 TAL1 TALDO1 TAOK3 TARS1 TAX1BP1 TAX1BP3 TBC1D8 TBXAS1 TCF7L2 TCIRG1 TES TGFBI THBS1 THRAP3 TIMP2 TLN1 TMA7 TMBIM6 TMCO1 TMEM14C TMEM160 TMEM59 TMSB10 TMSB4X TNFRSF1B TNFRSF21 TNFSF14 TNIP1 TOR4A TP53INP1 TPI1 TPM3 TPM4 TPT1 TRAFD1 TREM1 TREM2 TRIB1 TRIM28 TRIM47 TRIM8 TRPS1 TRPV2 TSPAN3 TSPAN33 TSPO TUBA1B TUT4 TUT7 TXN TYROBP U2SURP UBA52 UBB UBC UBD UBE2D2 UBE2E1 UBL5 UCP2 UFC1 UNC119 UNC93B1 UPP1 UQCC5 UQCR11 UQCRC1 UQCRH USP12 UTP14A UTP3 VAMP5 VASP VAV3 VCAN VDAC2 VIM VMP1 VNN2 VSIG2 WDR74 WIPI1 XDH YBX1 YPEL3 YWHAE YWHAH ZBTB16 ZBTB47 ZBTB7A ZC3H10 ZFAND6 ZFP36L1 ZNF385A ZYX

Column: DataSheet_7.xlsx-1-Unnamed_1
Caption: Click here for additional data file
Genes (96): CPEB3 DHX36 DHX9 EIF2S2 EIF2S3 EIF3D EIF3I EIF3M EIF4A1 EIF4B EIF4G1 FMR1 MCTS1 METTL3 MTOR NCK1 PABPC1 PAIP1 RPL10 RPL10A RPL11 RPL12 RPL13 RPL13A RPL14 RPL15 RPL17 RPL18 RPL18A RPL19 RPL21 RPL22L1 RPL23 RPL23A RPL24 RPL26 RPL27 RPL27A RPL28 RPL29 RPL3 RPL30 RPL31 RPL32 RPL34 RPL35 RPL35A RPL36 RPL36A RPL37 RPL37A RPL38 RPL4 RPL5 RPL6 RPL7 RPL7A RPL8 RPL9 RPLP0 RPLP1 RPLP2 RPS10 RPS11 RPS12 RPS14 RPS15 RPS16 RPS17 RPS18 RPS19 RPS2 RPS20 RPS21 RPS23 RPS24 RPS25 RPS26 RPS27 RPS27A RPS28 RPS29 RPS3 RPS3A RPS5 RPS7 RPS8 RPS9 RPSA SLBP UBA52 UNK YBX1 YBX3 ZCCHC13 ZNF385A

Column: DataSheet_7.xlsx-2-Unnamed_1
Caption: Click here for additional data file
Genes (270): AARS2 AASDH ACO1 AGO4 AIMP1 AKT2 ALKBH1 APP ASCC2 ASCC3 BCL3 BDH2 BTG2 BZW1 BZW2 C1QBP CCL5 CHAC2 CIRBP CNOT1 CNOT11 CNOT2 CNOT6 CNOT6L CNOT7 CPEB3 CTIF DAPK1 DARS2 DCP1A DCP2 DCPS DDX1 DHX36 DHX9 DMD DNAJC1 DNAJC3 EARS2 EEF1A1 EEF1D EEF1G EEF2 EEF2K EIF1AD EIF2AK1 EIF2AK3 EIF2B1 EIF2B2 EIF2S2 EIF2S3 EIF3C EIF3D EIF3E EIF3F EIF3G EIF3H EIF3I EIF3K EIF3L EIF3M EIF4A1 EIF4B EIF4E3 EIF4G1 EIF4G3 EIF5A ELANE EXOSC2 EXOSC8 EXOSC9 FMR1 FOXO3 FTO FXR2 GAPDH GEMIN5 GGT5 GLE1 GSS GTPBP2 HABP4 HARS2 HBS1L HSPB1 IARS2 IGF2BP3 IGHMBP2 ILF3 IMPACT KBTBD8 LARP1 LARP1B MARS2 MCTS1 METTL14 METTL16 METTL17 METTL18 METTL3 MKNK1 MLH1 MOV10 MRPL10 MRPL11 MRPL13 MRPL16 MRPL24 MRPL27 MRPL3 MRPL34 MRPL37 MRPL41 MRPL47 MRPL51 MRPL58 MRPL9 MRPS12 MRPS15 MRPS28 MRPS34 MRPS6 MTOR NCBP1 NCBP2 NCK1 NCK2 NDUFA7 NEURL1 NFE2L2 NOD2 NPM1 NSUN3 NUCLEOLIN PABPC1 PABPC4 PAIP1 PAIP2B PAN2 PAN3 PATL1 PDE12 PINK1 PLXNB2 POLR2D POLR2G PPP1R15A PPP1R15B PTAFR PTCD3 PUM1 PUS7 RACK1 RARA RBM3 RBM4B RC3H2 RIDA ROCK2 RPL10 RPL10A RPL11 RPL12 RPL13 RPL13A RPL14 RPL15 RPL17 RPL18 RPL18A RPL19 RPL21 RPL22L1 RPL23 RPL23A RPL24 RPL26 RPL27 RPL27A RPL28 RPL29 RPL3 RPL30 RPL31 RPL32 RPL34 RPL35 RPL35A RPL36 RPL36A RPL37 RPL37A RPL38 RPL4 RPL5 RPL6 RPL7 RPL7A RPL8 RPL9 RPLP0 RPLP1 RPLP2 RPS10 RPS11 RPS12 RPS14 RPS15 RPS16 RPS17 RPS18 RPS19 RPS2 RPS20 RPS21 RPS23 RPS24 RPS25 RPS26 RPS27 RPS27A RPS28 RPS29 RPS3 RPS3A RPS4Y1 RPS5 RPS7 RPS8 RPS9 RPSA RPUSD4 SAMD4A SAMD4B SARS2 SEPSECS SESN2 SHMT2 SLBP SLC1A1 SOX4 SRP9 STAT3 TARS2 TCOF1 THBS1 TMED2 TNF TNRC6A TNRC6B TPR TRIP4 TSFM TUFM TYMS UBA52 UNK VARS2 VIM WARS2 XRN1 YBX1 YBX3 ZC3H12D ZCCHC13 ZFP36L1 ZFP36L2 ZNF385A ZNF598 ZNF706

Column: DataSheet_7.xlsx-3-Unnamed_1
Caption: Click here for additional data file
Genes (27): C1QBP DHX30 ERAL1 MDN1 MRTO4 NOP2 NOP53 NPM1 PPAN RPL10 RPL11 RPL23A RPL24 RPL3 RPL38 RPL5 RPL6 RPLP0 RPS14 RPS15 RPS19 RPS27 RPS28 RPS5 RPSA TRAF7 XRCC5

Column: DataSheet_7.xlsx-4-Unnamed_1
Caption: Click here for additional data file
Genes (329): AARS2 AASDH ABCA2 ABCA7 ABCG1 ACE ACO1 AGO4 AIMP1 AKT2 ALKBH1 APH1A APH1B APP ARL6IP5 ASCC2 ASCC3 ATP6AP2 BACE1 BCL3 BDH2 BIN1 BTG2 BZW1 BZW2 C1QBP CASP3 CCL5 CHAC2 CIRBP CLIC1 CLIC2 CLN5 CLU CNOT1 CNOT11 CNOT2 CNOT6 CNOT6L CNOT7 CPA3 CPD CPEB3 CPM CTIF CTNS CTSH CTSZ DAPK1 DARS2 DCP1A DCP2 DCPS DDX1 DHX36 DHX9 DMD DNAJC1 DNAJC3 EARS2 ECE1 ECE2 EEF1A1 EEF1D EEF1G EEF2 EEF2K EFNA1 EIF1AD EIF2AK1 EIF2AK3 EIF2B1 EIF2B2 EIF2S2 EIF2S3 EIF3C EIF3D EIF3E EIF3F EIF3G EIF3H EIF3I EIF3K EIF3L EIF3M EIF4A1 EIF4B EIF4E3 EIF4G1 EIF4G3 EIF5A ELANE ERO1A ETHE1 EXOSC2 EXOSC8 EXOSC9 FMR1 FOXO3 FTO FXR2 G6PD GAPDH GDAP1 GEMIN5 GGA3 GGT5 GLE1 GSAP GSK3A GSR GSS GSTP1 GSTT1 GTPBP2 HABP4 HARS2 HBS1L HM13 HSPB1 IARS2 IDH1 IFNGR1 IGF1 IGF2BP3 IGHMBP2 ILF3 IMPACT KBTBD8 LARP1 LARP1B LTA4H MARS2 MCTS1 METTL14 METTL16 METTL17 METTL18 METTL3 MKNK1 MLH1 MOV10 MRPL10 MRPL11 MRPL13 MRPL16 MRPL24 MRPL27 MRPL3 MRPL34 MRPL37 MRPL41 MRPL47 MRPL51 MRPL58 MRPL9 MRPS12 MRPS15 MRPS28 MRPS34 MRPS6 MTOR NCBP1 NCBP2 NCK1 NCK2 NCSTN NDUFA7 NEURL1 NFE2L2 NLN NOD2 NPM1 NSUN3 NUCLEOLIN PABPC1 PABPC4 PAIP1 PAIP2B PAM PAN2 PAN3 PATL1 PDE12 PGLYRP2 PIN1 PINK1 PLA2G7 PLXNB2 POLR2D POLR2G PPP1R15A PPP1R15B PSEN1 PSEN2 PTAFR PTCD3 PTGES2 PUM1 PUS7 RACK1 RARA RBM3 RBM4B RC3H2 RIDA ROCK2 RPL10 RPL10A RPL11 RPL12 RPL13 RPL13A RPL14 RPL15 RPL17 RPL18 RPL18A RPL19 RPL21 RPL22L1 RPL23 RPL23A RPL24 RPL26 RPL27 RPL27A RPL28 RPL29 RPL3 RPL30 RPL31 RPL32 RPL34 RPL35 RPL35A RPL36 RPL36A RPL37 RPL37A RPL38 RPL4 RPL5 RPL6 RPL7 RPL7A RPL8 RPL9 RPLP0 RPLP1 RPLP2 RPS10 RPS11 RPS12 RPS14 RPS15 RPS16 RPS17 RPS18 RPS19 RPS2 RPS20 RPS21 RPS23 RPS24 RPS25 RPS26 RPS27 RPS27A RPS28 RPS29 RPS3 RPS3A RPS4Y1 RPS5 RPS7 RPS8 RPS9 RPSA RPUSD4 RTN2 RTN4 SAMD4A SAMD4B SARS2 SEC11C SEPSECS SESN2 SHMT2 SLBP SLC1A1 SLC2A13 SLC30A5 SOD1 SORL1 SOX4 SP1 SPCS3 SRP9 STAT3 TARS2 TCOF1 THBS1 TMED10 TMED2 TNF TNRC6A TNRC6B TPR TRIP4 TSFM TUFM TYMS UBA52 UNK VARS2 VIM WARS2 XPNPEP1 XRN1 YBX1 YBX3 ZC3H12D ZCCHC13 ZFP36L1 ZFP36L2 ZNF385A ZNF598 ZNF706

Column: DataSheet_7.xlsx-5-Unnamed_1
Caption: Click here for additional data file
Genes (320): AARS2 AASDH ACACB ACAT1 ACO1 ACSF3 ACSL1 ACSL3 ACSL4 ACSL6 ACSS1 AGO4 AIMP1 AKT2 ALKBH1 APP ARG2 ASAH1 ASCC2 ASCC3 ASL ASNS ASS1 B3GALT2 B4GALT3 B4GALT5 BCL3 BDH2 BTG2 BZW1 BZW2 C1QBP CCL5 CERS2 CERS5 CERS6 CHAC2 CIRBP CNOT1 CNOT11 CNOT2 CNOT6 CNOT6L CNOT7 CPEB3 CTIF CYP4F22 DAPK1 DARS2 DCP1A DCP2 DCPS DDX1 DEGS1 DHX36 DHX9 DMD DNAJC1 DNAJC3 EARS2 EEF1A1 EEF1D EEF1G EEF2 EEF2K EIF1AD EIF2AK1 EIF2AK3 EIF2B1 EIF2B2 EIF2S2 EIF2S3 EIF3C EIF3D EIF3E EIF3F EIF3G EIF3H EIF3I EIF3K EIF3L EIF3M EIF4A1 EIF4B EIF4E3 EIF4G1 EIF4G3 EIF5A ELANE ELOVL4 ELOVL5 ELOVL6 EXOSC2 EXOSC8 EXOSC9 FMR1 FOXO3 FTO FXR2 GAPDH GCDH GEMIN5 GGT5 GLE1 GSS GTPBP2 HABP4 HACD1 HACD2 HARS2 HBS1L HSPB1 IARS2 IGF2BP3 IGHMBP2 ILF3 IMPACT KBTBD8 LARP1 LARP1B MARS2 MCTS1 METTL14 METTL16 METTL17 METTL18 METTL3 MKNK1 MLH1 MOV10 MPC2 MRPL10 MRPL11 MRPL13 MRPL16 MRPL24 MRPL27 MRPL3 MRPL34 MRPL37 MRPL41 MRPL47 MRPL51 MRPL58 MRPL9 MRPS12 MRPS15 MRPS28 MRPS34 MRPS6 MTOR NAGS NCBP1 NCBP2 NCK1 NCK2 NDUFA7 NEURL1 NFE2L2 NOD2 NPM1 NSUN3 NUCLEOLIN ORMDL1 ORMDL3 OSBP P2RX1 PABPC1 PABPC4 PAIP1 PAIP2B PAM PAN2 PAN3 PATL1 PDE12 PDHX PDK1 PDK3 PINK1 PLA2G6 PLXNB2 POLR2D POLR2G PPP1R15A PPP1R15B PPT1 PPT2 PRKCD PTAFR PTCD3 PUM1 PUS7 RACK1 RARA RBM3 RBM4B RC3H2 RIDA ROCK2 RPL10 RPL10A RPL11 RPL12 RPL13 RPL13A RPL14 RPL15 RPL17 RPL18 RPL18A RPL19 RPL21 RPL22L1 RPL23 RPL23A RPL24 RPL26 RPL27 RPL27A RPL28 RPL29 RPL3 RPL30 RPL31 RPL32 RPL34 RPL35 RPL35A RPL36 RPL36A RPL37 RPL37A RPL38 RPL4 RPL5 RPL6 RPL7 RPL7A RPL8 RPL9 RPLP0 RPLP1 RPLP2 RPS10 RPS11 RPS12 RPS14 RPS15 RPS16 RPS17 RPS18 RPS19 RPS2 RPS20 RPS21 RPS23 RPS24 RPS25 RPS26 RPS27 RPS27A RPS28 RPS29 RPS3 RPS3A RPS4Y1 RPS5 RPS7 RPS8 RPS9 RPSA RPUSD4 SAMD4A SAMD4B SAMD8 SARS2 SEPSECS SESN2 SHMT2 SLBP SLC1A1 SMPD1 SOX4 SPHK1 SPHK2 SPTLC2 SRP9 ST3GAL5 ST6GALNAC6 STAT3 TARS2 TCOF1 TECR THBS1 TMED2 TNF TNRC6A TNRC6B TPR TRIP4 TSFM TUFM TYMS UBA52 UGCG UNK VARS2 VIM WARS2 XRN1 YBX1 YBX3 ZC3H12D ZCCHC13 ZFP36L1 ZFP36L2 ZNF385A ZNF598 ZNF706

Column: DataSheet_7.xlsx-6-Unnamed_1
Caption: Click here for additional data file
Genes (31): BYSL DDX52 EMG1 ERAL1 KRI1 LSM6 METTL17 NPM1 RCL1 RPL38 RPS14 RPS15 RPS16 RPS17 RPS19 RPS21 RPS24 RPS25 RPS27 RPS28 RPS5 RPS7 RPS8 RPSA SNU13 SURF6 TBL3 UTP3 UTP6 WDR46 XRCC5

Column: DataSheet_7.xlsx-7-Unnamed_1
Caption: Click here for additional data file
Genes (32): DHX30 GTPBP4 HEATR3 MDN1 MRTO4 NHP2 NIFK NOP2 NOP53 NPM1 PPAN RPL10 RPL10A RPL11 RPL14 RPL23A RPL24 RPL26 RPL3 RPL35 RPL35A RPL38 RPL5 RPL6 RPL7 RPL7A RPLP0 RSL1D1 SNU13 SURF6 TRAF7 ZNF622

Column: DataSheet_7.xlsx-8-Unnamed_1
Caption: Click here for additional data file
Genes (18): CXCL10 CXCL13 CXCL2 CXCL3 CXCL6 DEFB4A ELANE GAPDH LTF NOD2 PF4 PGLYRP1 RNASE6 RPL30 RPS19 S100A12 S100A7 S100A9

Column: DataSheet_7.xlsx-9-Unnamed_1
Caption: Click here for additional data file
Genes (422): AARS2 AASDH AASS ABCA2 ABCA7 ABCD1 ABCG1 ABHD4 ACACB ACAT1 ACE ACO1 ACOT11 ACOT7 ACSF2 ACSF3 ACSL1 ACSL3 ACSL4 ACSL6 ACSS1 ADA AGO4 AIMP1 AKT2 ALKBH1 AMDHD2 APH1A APH1B APP ARG2 ARL6IP5 ASAH1 ASCC2 ASCC3 ASL ASNS ASS1 ATP6AP2 B3GALT2 B4GALT3 B4GALT5 BACE1 BCL3 BDH2 BIN1 BTG2 BZW1 BZW2 C1QBP CASP3 CCL5 CERS2 CERS5 CERS6 CHAC2 CIRBP CLIC1 CLIC2 CLN5 CLU CMAS CNOT1 CNOT11 CNOT2 CNOT6 CNOT6L CNOT7 CPA3 CPD CPEB3 CPM CTIF CTNS CTSH CTSZ CYP4F22 DAPK1 DARS2 DCP1A DCP2 DCPS DDX1 DEGS1 DGAT2 DHX36 DHX9 DLST DMD DNAJC1 DNAJC3 EARS2 ECE1 ECE2 EEF1A1 EEF1D EEF1G EEF2 EEF2K EFNA1 EIF1AD EIF2AK1 EIF2AK3 EIF2B1 EIF2B2 EIF2S2 EIF2S3 EIF3C EIF3D EIF3E EIF3F EIF3G EIF3H EIF3I EIF3K EIF3L EIF3M EIF4A1 EIF4B EIF4E3 EIF4G1 EIF4G3 EIF5A ELANE ELOVL4 ELOVL5 ELOVL6 ERO1A ETHE1 EXOSC2 EXOSC8 EXOSC9 FAR2 FMR1 FOXO3 FPGS FTO FUT7 FXR2 G6PD GALC GAPDH GCDH GDA GDAP1 GEMIN5 GGA3 GGT5 GLA GLE1 GM2A GNPDA1 GPAM GSAP GSK3A GSR GSS GSTP1 GSTT1 GTPBP2 HABP4 HACD1 HACD2 HAL HARS2 HBS1L HLCS HM13 HMGCS1 HSPB1 IARS2 IDH1 IFNGR1 IGF1 IGF2BP3 IGHMBP2 ILF3 IMPACT ITGB8 KBTBD8 LARP1 LARP1B LTA4H MARS2 MCCC1 MCTS1 METTL14 METTL16 METTL17 METTL18 METTL3 MKNK1 MLH1 MOV10 MPC2 MRPL10 MRPL11 MRPL13 MRPL16 MRPL24 MRPL27 MRPL3 MRPL34 MRPL37 MRPL41 MRPL47 MRPL51 MRPL58 MRPL9 MRPS12 MRPS15 MRPS28 MRPS34 MRPS6 MTHFS MTOR NAAA NAGA NAGS NCBP1 NCBP2 NCK1 NCK2 NCSTN NDUFA7 NEURL1 NFE2L2 NLN NOD2 NPM1 NSMAF NSUN3 NT5C2 NUCLEOLIN NUDT7 OGDH ORMDL1 ORMDL3 OSBP P2RX1 PABPC1 PABPC4 PAIP1 PAIP2B PAM PAN2 PAN3 PATL1 PDE12 PDHX PDK1 PDK3 PGAM1 PGLYRP2 PIN1 PINK1 PLA2G15 PLA2G6 PLA2G7 PLPP2 PLXNB2 PNP POLR2D POLR2G PPP1R15A PPP1R15B PPP2R1A PPT1 PPT2 PRKCD PSEN1 PSEN2 PTAFR PTCD3 PTGES2 PUM1 PUS7 RACK1 RARA RBM3 RBM4B RC3H2 RIDA ROCK2 RPL10 RPL10A RPL11 RPL12 RPL13 RPL13A RPL14 RPL15 RPL17 RPL18 RPL18A RPL19 RPL21 RPL22L1 RPL23 RPL23A RPL24 RPL26 RPL27 RPL27A RPL28 RPL29 RPL3 RPL30 RPL31 RPL32 RPL34 RPL35 RPL35A RPL36 RPL36A RPL37 RPL37A RPL38 RPL4 RPL5 RPL6 RPL7 RPL7A RPL8 RPL9 RPLP0 RPLP1 RPLP2 RPS10 RPS11 RPS12 RPS14 RPS15 RPS16 RPS17 RPS18 RPS19 RPS2 RPS20 RPS21 RPS23 RPS24 RPS25 RPS26 RPS27 RPS27A RPS28 RPS29 RPS3 RPS3A RPS4Y1 RPS5 RPS7 RPS8 RPS9 RPSA RPUSD4 RTN2 RTN4 SAMD4A SAMD4B SAMD8 SARS2 SEC11C SEPSECS SESN2 SGPL1 SHMT2 SLBP SLC1A1 SLC2A13 SLC30A5 SMPD1 SMPDL3A SOD1 SORL1 SOX4 SP1 SPCS3 SPHK1 SPHK2 SPTLC2 SRP9 ST3GAL5 ST6GALNAC6 STAT3 SUCLA2 TARS2 TCOF1 TECR THBS1 TMED10 TMED2 TNF TNRC6A TNRC6B TPR TRIP4 TSFM TUFM TYMS UBA52 UGCG UNK UROC1 VARS2 VIM VNN1 VNN2 WARS2 XDH XPNPEP1 XRN1 YBX1 YBX3 ZC3H12D ZCCHC13 ZFP36L1 ZFP36L2 ZNF385A ZNF598 ZNF706

Column: DataSheet_7.xlsx-10-Unnamed_1
Caption: Click here for additional data file
Genes (109): BUD23 BYSL C1QBP CUL4A DDX10 DDX27 DDX52 DDX54 DHX30 EMG1 ERAL1 EXOSC1 EXOSC2 EXOSC4 EXOSC8 EXOSC9 FBL FBLL1 FRG1 GAR1 GEMIN4 GLUL GTPBP4 HEATR3 IMP3 ISG20L2 KAT2B KRI1 LSM6 LYAR MDN1 METTL16 METTL17 METTL18 MRTO4 MYBBP1A NHP2 NIFK NMD3 NOL8 NOP10 NOP2 NOP53 NPM1 NSUN3 PDCD11 PIH1D1 PIN4 POP7 PPAN PTEN RAN RBFA RCL1 RIOX2 RNASEL RPL10 RPL10A RPL11 RPL14 RPL23A RPL24 RPL26 RPL27 RPL3 RPL35 RPL35A RPL38 RPL5 RPL6 RPL7 RPL7A RPLP0 RPP38 RPS14 RPS15 RPS16 RPS17 RPS19 RPS21 RPS24 RPS25 RPS27 RPS28 RPS5 RPS7 RPS8 RPSA RPUSD4 RRN3 RRP12 RSL1D1 SHQ1 SIRT7 SNU13 SURF6 SUV39H1 TBL3 TRAF7 TRMT112 URB2 USP36 UTP14A UTP3 UTP6 WBP11 WDR46 XRCC5 ZNF622

Column: DataSheet_7.xlsx-11-Unnamed_1
Caption: Click here for additional data file
Genes (82): ACP5 ANKRD17 ANXA3 ARG2 BCL3 BPI C5AR1 CARD9 CD36 CEBPE CFP CLEC4D CLEC4E CXCL13 CXCL6 DEFB4A ELANE EMILIN1 EMILIN2 EPHA2 FCER1G FGR GBP4 GRN GSDMD HMGB2 HP IL10 IL12B IL27RA IL6R IRF8 ISG15 JCHAIN LBP LTF LYG2 LYST LYZ MAPKBP1 MARCHF2 MYD88 NLRC4 NLRP1 NOD1 NOD2 NOTCH2 OAS2 OPTN PGLYRP1 PGLYRP2 PLA2G6 PLAC8 PRKCD PYCARD RBPJ RNASE6 RPL30 RPS19 S100A12 S100A7 S100A8 S100A9 SELP SERPINE1 SHC1 SLAMF8 SLC11A1 SPN STAB1 SYT11 TBK1 TLR2 TLR4 TLR5 TLR9 TNF TNFRSF1A TNFSF8 TREM1 TREM2 ZNFX1

Column: DataSheet_7.xlsx-12-Unnamed_1
Caption: Click here for additional data file
Genes (18): AOAH GK GK5 GSK3A GUSB IDNK MGAM PFKM PGAM1 PGD PPP1R3B PPP1R3D PYGB PYGL SCARB2 SORD STBD1 TPI1

Column: DataSheet_7.xlsx-13-Unnamed_1
Caption: Click here for additional data file
Genes (15): CLEC6A CLEC7A LBP NLRC4 NLRP3 NOD1 NOD2 PAK1 PGLYRP1 PGLYRP2 SCARB1 TLR2 TLR4 TREM2 TSPO

Column: DataSheet_7.xlsx-14-Unnamed_1
Caption: Click here for additional data file
Genes (16): DHX30 MDN1 MRTO4 NOP2 NOP53 PPAN RPL10 RPL11 RPL23A RPL24 RPL3 RPL38 RPL5 RPL6 RPLP0 TRAF7

Column: DataSheet_7.xlsx-15-Unnamed_1
Caption: Click here for additional data file
Genes (38): BID COX4I1 COX5A COX5B COX6A1 COX7A1 COX7A2L COXFA4 CYC1 MT-CO2 MT-ND3 NDUFA1 NDUFA2 NDUFA3 NDUFA7 NDUFA8 NDUFA9 NDUFAF1 NDUFB1 NDUFB10 NDUFB5 NDUFB6 NDUFB7 NDUFB9 NDUFC1 NDUFC2 NDUFS2 NDUFS5 NDUFS6 NDUFS8 NDUFV1 PINK1 SDHA SDHC SDHD UQCRB UQCRFS1 UQCRH

Column: DataSheet_7.xlsx-16-Unnamed_1
Caption: Click here for additional data file
Genes (45): BID COX4I1 COX5A COX5B COX6A1 COX7A1 COX7A2L COXFA4 CYC1 GPD1 MT-CO2 MT-ND3 MYBBP1A NDUFA1 NDUFA2 NDUFA3 NDUFA7 NDUFA8 NDUFA9 NDUFAF1 NDUFB1 NDUFB10 NDUFB5 NDUFB6 NDUFB7 NDUFB9 NDUFC1 NDUFC2 NDUFS2 NDUFS5 NDUFS6 NDUFS8 NDUFV1 PINK1 PLEC POLG2 SDHA SDHB SDHC SDHD SLC25A12 SLC25A13 UQCRB UQCRFS1 UQCRH

Column: DataSheet_7.xlsx-17-Unnamed_1
Caption: Click here for additional data file
Genes (24): BPI CXCL6 DEFB4A ELANE GSDMD HMGB2 IL12B IL6R LBP LTF LYZ OPTN PYCARD RNASE6 RPL30 RPS19 S100A7 SELP SERPINE1 SLC11A1 TLR4 TLR9 TREM1 TREM2

Column: DataSheet_7.xlsx-18-Unnamed_1
Caption: Click here for additional data file
Genes (26): ACOD1 BCL3 CXCL10 CXCL13 CXCL2 CXCL3 CXCL6 DEFB4A ELANE GAPDH GATA6 JCHAIN LTF LYZ NOD2 PF4 PGLYRP1 PLA2G6 PRSS2 RNASE6 RPL30 RPS19 S100A12 S100A7 S100A9 SLC11A1

Column: DataSheet_7.xlsx-19-Unnamed_1
Caption: Click here for additional data file
Genes (148): ADAR AGO4 ATM ATR BUD23 BYSL C1QBP CELF5 CLNS1A COIL CUL4A DDX1 DDX10 DDX27 DDX52 DDX54 DHX30 DHX9 DICER1 EIF2S2 EIF2S3 EIF4B EMG1 ERAL1 EXOSC1 EXOSC2 EXOSC4 EXOSC8 EXOSC9 FBL FBLL1 FRG1 GAR1 GCFC2 GEMIN4 GEMIN5 GLUL GTPBP4 HEATR3 IMP3 ISG20L2 KAT2B KHDC4 KRI1 LSM6 LYAR MCTS1 MDN1 METTL16 METTL17 METTL18 MRTO4 MYBBP1A NCBP1 NHP2 NIFK NMD3 NOL3 NOL8 NOP10 NOP2 NOP53 NPM1 NSUN3 NUDT21 PDCD11 PIH1D1 PIN4 POLR2D POP7 PPAN PRPF19 PRPF3 PSIP1 PTBP2 PTEN RAN RBFA RBM5 RCL1 RIOX2 RNASEL RPL10 RPL10A RPL11 RPL13A RPL14 RPL23A RPL24 RPL26 RPL27 RPL3 RPL35 RPL35A RPL38 RPL5 RPL6 RPL7 RPL7A RPLP0 RPP38 RPS14 RPS15 RPS16 RPS17 RPS19 RPS21 RPS24 RPS25 RPS27 RPS28 RPS5 RPS7 RPS8 RPSA RPUSD4 RRN3 RRP12 RSL1D1 RUVBL2 SART3 SETX SF1 SF3A1 SF3A3 SHQ1 SIRT7 SNRPD1 SNRPD2 SNRPD3 SNRPF SNU13 SRSF6 SURF6 SUV39H1 TBL3 TRAF7 TRMT112 URB2 USP36 UTP14A UTP3 UTP6 WBP11 WDR46 XRCC5 YTHDC1 ZNF622

Column: DataSheet_7.xlsx-20-Unnamed_1
Caption: Click here for additional data file
Genes (69): ADAR AGO4 ATM ATR CELF5 CLNS1A COIL DDX1 DHX30 DHX9 DICER1 EIF2S2 EIF2S3 EIF4B ERAL1 GCFC2 GEMIN4 GEMIN5 KHDC4 MCTS1 MDN1 MRTO4 NCBP1 NOL3 NOP2 NOP53 NUDT21 PIH1D1 POLR2D PPAN PRPF19 PRPF3 PSIP1 PTBP2 RBM5 RPL10 RPL11 RPL13A RPL23A RPL24 RPL3 RPL38 RPL5 RPL6 RPLP0 RPS14 RPS15 RPS19 RPS27 RPS28 RPS5 RPSA RUVBL2 SART3 SETX SF1 SF3A1 SF3A3 SHQ1 SNRPD1 SNRPD2 SNRPD3 SNRPF SNU13 SRSF6 TFIP11 TRAF7 XRCC5 YTHDC1

Column: DataSheet_7.xlsx-21-Unnamed_1
Caption: Click here for additional data file
Genes (70): ABCD1 ACO1 ACO2 AK4 ARL2 BID BLOC1S1 C2orf69 COX4I1 COX5A COX5B COX6A1 COX7A1 COX7A2 COX7A2L COXFA4 CYC1 DLST DNAJC30 HIF1A IDH1 IDH2 IDH3A IDH3B MDH1 MDH2 MLXIPL MT-CO2 MT-ND3 MYC NDUFA1 NDUFA2 NDUFA3 NDUFA7 NDUFA8 NDUFA9 NDUFAF1 NDUFB1 NDUFB10 NDUFB5 NDUFB6 NDUFB7 NDUFB9 NDUFC1 NDUFC2 NDUFS2 NDUFS5 NDUFS6 NDUFS8 NDUFV1 NIPSNAP2 NOP53 NUPR1 OGDH OXA1L PDE12 PINK1 PPIF SDHA SDHB SDHC SDHD SHMT2 SUCLA2 SUCLG1 TNF UQCRB UQCRC1 UQCRFS1 UQCRH
